Paper: PMC4996651 (part 1 of 4)
Gene lists read by software from the paper's tables and supplementary files (Rummagene). Names were converted to human gene symbols, whatever the organism studied; row order is not kept.

Column: elife-15657-supp1.xlsx-1E-PC1_low
Caption: al., 2010 and a false discovery rate (FDR) of 0.05 (see Materials and methods, **Supplementary file 1B**)  Supplementary tables.(A) Samples used in this study. Details on the material derived from individual human embryos (each listed according to the Carnegie Stage (CS)) used in the biological replicates and the sequencing statistics for each sample. A conversion of Carnegie Stage to an approximate days post-conception is available in Jennings et al. (2015) (open access). Gene level read counts are available for download as a TSV file in Supplementary file 2. (B) Differential gene expression between paired embryonic and fetal RNA-seq data. The R package edgeR (Robinson et al., 2010) was used to test for differential gene expression between embryonic and fetal (Roadmap Epigenomics Consortium, 2015) datasets. Shared tissues were adrenal gland, heart, lung, stomach, kidney, upper limb, lower limb and testis. The table is sorted by FDR (column H) and can be filtered by log fold change (column E) to give embryo-enriched genes (negative values) or fetal-enriched genes (positive values). (C) Gene Ontology (GO) terms and the genes underlying them for embryonic vs.fetal (Roadmap) up-regulated genes. Genes up-regulated in embryonic tissues versus fetal tissues (edgeR, FDR < 0.05, see Supplementary file 1B) were tested for GO term enrichment using Fisher’s exact test and the elimination algorithm implemented in the R package topGO (Alexa and Rahnenfuhrer, 2010). Separate tests were run for embryo up-regulated and fetal up-regulated genes. The table is sorted by enrichment in embryonic genes. (D) Tissue-specific genes contributing to metagenes. All genes with relative basis contribution (across metagenes) greater than 0.8 are listed. (E) The most extreme 1000 genes (high and low) for all principal components (PC1-31) of the LgPCA. The dataset is derived from genes annotated in GENCODE18. Raw gene-level loadings for each principal component are available for download as a TSV file in Supplementary file 3. (F) Gene Ontology (GO) terms and the genes underlying them for organ and tissue-specific transcriptomic signatures from the extremes of the LgPCA. GO terms were identified as enriched in extreme scoring genes (annotated in GENCODE 18) in the principal components (PCs) of the LgPCA. Due to the very large number of terms returned at p<0.0001 by Wilcoxon test (the topGO 'elim' method, see Materials and methods) an illustrative selection are listed with raw gene-level loadings available for download in Supplementary file 3. (G) Transcription factors in the extremes of the LgPCA and their links to developmental morbidity. The most extreme 1000 annotated genes (GENCODE 18) of the LgPCA dataset were filtered for transcription factors based on KEGG and PHANTOM5 annotations and for read counts >500. To identify disease associations each gene was entered as a search term in OMIM (www.ncbi.nlm.nih.gov/omim) and in PubMed. Batch queries were undertaken at Mouse Genome  [...]
Genes (822): PPP3CC ZNF527 ZNF835 SYMPK PDK2 GTF2IRD2B ARHGAP4 FBRS MINDY3 DRG2 VPS45 CDC16 VPS33B SPOP RBM39 NPRL2 C14orf93 SDCCAG8 NDUFAF6 ZNF280D RBM18 BMI1 SNX2 UIMC1 ZPR1 UBA1 FANCC ZER1 PCBP2 ARFGAP2 TBC1D12 NEDD8-MDP1 WRNIP1 TMEM117 EID3 LRSAM1 IFT38 DNAJC4 PHC2 ZFYVE19 SNUPN TUBGCP2 AP4B1 EIF3H CETN3 SAMM50 TBC1D22A CDK17 AFG2B SNF8 TMEM242 PEX6 PCGF1 SBDS EIF3L MAGED2 GPX7 DDX50 GTF2H4 CPLANE2 VIPAS39 PPIE USP4 KAT8 RCC1L HHAT BBOF1 PCID2 GRK2 SLC35B3 WBP4 COQ7 VPS8 CLK3 DNAJC7 HIBCH LYSMD1 XPNPEP1 GMPR2 TTC12 GNPAT GDAP2 ZNF565 ZNF230 TEX30 SLC35A1 NPHP1 SIRT2 ZNF662 MARK3 VPS52 ILKAP CHIC2 TSPYL5 ZNF568 PMS2 CIZ1 SNX1 MCTS1 OS9 DYNC1I2 IMMP2L CNTROB EXOC1 DDX49 TRAFD1 LUC7L2 PSMC2 UGGT2 USP20 CCT7 ZNF705A SETDB1 C2orf76 CUL1 RWDD2B PMF1-BGLAP PWP1 CEP112 CHMP3 DYRK4 IFT172 BCAS3 ATF6B HBP1 CHMP6 PCCA PLGRKT FXR2 DCAF5 MSL3 WDSUB1 USP5 PPA2 TATDN1 KALRN RANBP3 BLMH APPBP2 NEK11 ITFG1 LZIC PCIF1 EIF3I MUS81 KLHDC2 PRMT5 RBM23 TMEM258 KRABD4 ING4 RAB40B SOD1 TRIP4 RPL34 PPP1R7 NSMCE2 FBXL2 RANBP9 USF2 PLRG1 NEK1 WDR13 NXF1 RHOJ MDP1 PRR14 TBC1D19 AAMP RPS15A WDR83OS CARS2 HEMK2 EFCAB7 ZNF446 SCYL1 C15orf61 NAA20 CCT6B ERCC3 USP48 ABCF3 ODF2 COG4 FBXW9 TIMM17B IQCC ZNF439 MTHFSD PSMC5 IDH3B ASPRV1 DDHD2 ZNF233 CAPN7 BRD8 FCHSD2 RPA2 PRPF19 BANP OXA1L TMUB2 DYNC2I1 NCAPH2 DNAJB12 GOPC KRABD1 HARS2 ZNF34 SPG21 RBX1 TRMO PTGR3 R3HDM2 UBE2J1 ST3GAL3 MTFMT ZNF596 GTF2B TTC27 ZFAT MAPKAPK5 RAD17 ALPK1 DUSP19 MOK GSS ACAD9 SLC4A1AP PLEKHM2 CCDC61 SAYSD1 NRDE2 WDR31 APPL2 GPR108 ATPAF2 GNB2 GLB1L TAMM41 ZNF630 CSTF2 AFG1L MICU1 BCKDHA RUFY1 RPL27 DYNC2LI1 IK DNAAF11 COPS6 CLEC4A RBM48 VILL XAB2 HARS1 LEKR1 MACROD2 EPS15L1 VPS54 GTF2F1 RRP8 GPCPD1 CDADC1 SENP7 CLK4 FIG4 ANAPC10 IFT57 APIP BIVM-ERCC5 RAD51B CCZ1B TNXB RAI1 SCFD1 TM2D1 PUF60 SNW1 CFAP206 DHRS12 COPZ1 GTF2IRD2 TDRD3 CCDC149 ACOX3 GBF1 GLE1 IFT43 USP30 PRPF18 ZNF584 VRK3 EIF3G DDX47 RUVBL2 ABITRAM IGHMBP2 WDR70 KIFC3 AKR1E2 PSMA3 PEX11G STARD3NL ZKSCAN4 BPNT1 BBS1 GTF3C5 USP47 SPMIP4 FAHD2A DDX41 NVL WHAMM RPL30 STX5 ERGIC3 CC2D2A HDAC8 PARP3 ATOSA ZNF599 POLR3C TMEM263 EIF4ENIF1 NDUFB8 SLC10A7 RAE1 ASB3 ZNF461 DCTN2 PEX14 PARP16 CBY1 ZNF491 JAK1 POLR2G TMEM234 RBM5 FMC1-LUC7L2 ZNF177 AHSA1 DHX16 SERGEF IFT46 SCAPER TNIP1 POLD2 PANK4 TADA2A TFCP2 UBR2 EIF3M WASHC5 NDUFA10 HCFC2 FUNDC1 QTRT1 LYST NUP85 SPEF2 MRPL48 NFYC AKT1 VPS50 RPL37A MBNL2 ACTR6 ELMOD3 NFKB1 NBPF1 ZNF410 RBM42 CRIPT SETDB2 COPG1 DDX1 LPXN ZNF2 CCT3 PSMD13 BIVM C1orf50 ACP6 FBXO8 AAAS SMPD2 ZBTB48 ANAPC5 MFF PARK7 CEP63 SNX17 RPS14 KCTD18 CTDSP1 FAM151B ZDHHC4 ASCC2 RWDD3 EEFSEC ZNF324B PRKAG1 ZNF383 IFNGR2 COMMD3 DDX59 SMARCAL1 ARAF ZNF229 EIF2B4 TECR HGSNAT MED16 KIN ZNRF3 HSF2BP INTS10 GNL1 ARMH3 NBR1 BAG6 RSPH3 ERI3 FPGT RAD51C OTUD1 CCDC32 RAB4A FBXW4 WHR1 TCF25 SMG9 LAMTOR5 NUBP1 CCDC174 LAMTOR3 HELQ DXO ANAPC4 TXNRD3 AP1M1 ZNF546 SLC38A6 ATP5ME CLTRN HDAC6 ZFP3 ERMARD DAP3 BNIP1 GIN1 TAPT1 GGNBP2 CATSPERE EIF3D RARS2 ZNF528 NRF1 NEMF PRKCSH ZNF671 KANSL3 PPP5C NSMAF ANKMY2 DDX56 ZNF329 RXYLT1 SEC13 PPP1R21 ZNF19 ANKRD16 ZBTB17 TRAPPC9 ELP3 MTX1 EEF1AKMT1 LIAS ATP6V1H GPN1 ACTR8 MSRA ZC3H7A PINLYP GPRASP2 ZBTB22 PSMC3 ULK2 PAAF1 CRYZL1 MRPL22 TASP1 TRMT44 SAP30L ADD1 NOL7 CHID1 MED24 ZMYND11 NAP1L4 FZR1 GSK3A ZNF222 FAM204A DENND6A WASHC3 ZDHHC6 C10orf88 PARP2 PAF1 SRI LRRIQ3 PTGR1 PSTK BOLA1 TLR9 FAM185A EIF2B2 IRF9 GATB SLU7 MAP4K5 SRP14 ZNF624 MECR TUSC3 FN3KRP TTC4 VPS28 AZI2 CAPN2 TSC2 SPAG16 ATP5PO IFT52 CCDC121 PRPF6 MTX2 CRELD1 TIPRL RPL38 MED4 TRIM68 GSTM3 RPS21 RTF2 RTCA GTF2H1 CNPY4 PMPCB KAT5 TEX22 TMEM17 ZNF257 INTS9 BCL2L2 MORC2 STK3 PTPRA NRDC POC5 UBL7 MLH1 WDR59 SKIC8 ASAH2B MKS1 EED GABPB2 GPKOW UCKL1 SLC9B2 SMU1 ZNF438 SPIDR MINDY4 ESD CCT2 UTP6 POLR2B ZNF548 PSMB7 FKBP15 NELFCD CHMP5 NKAP FAF1 PEX7 ALG9 RPS6KB2 MICU2 INTS4 HEMK1 BECN1 SF3B2 XRCC1 UQCRC1 NUB1 INTS12 SAP30BP METTL25 MRPS5 SMN1 RXRB BTBD6 DNAL4 CLEC16A EIF3E RBM10 COPS4 GEMIN2 TPRA1 RRAGB NDUFS4 PPP1R42 TET2 IFT88 DIS3L2 CC2D1A ARMCX6 FAM114A2 OSBPL9 EOLA2 SUPT5H MVB12A ZNF343 CCDC22 EFTUD2 ZCWPW2 IMPDH2 MROH7 SRP68 FHIT KLHDC1 DHX38 DRG1 GPR75-ASB3 FGGY UFSP2 ZXDA RNFT1 RASSF1 CDK16 ZNF112 RIN2 MAP2K5 HERC4 DNAI4 USP16 BBS7 CASP7 STOML2 SHLD1 USP40 PRMT9 CUL9 NSMCE1 ARFRP1 C10orf143 ADAM32 LETMD1 VPS11 COG3 EXOSC10 TRIM4 STXBP3 ISY1-RAB43 ZFP2 CA13 RNF25 WWOX ATXN10 KLC4 SNX4 SEC22A RABGGTA PRMT1 RPGR MARCHF5 SRP54 ANKAR RMND1 RRN3 TBCK DBNL KLHDC3 ARSD ZNF823 IFT74 PSMC4 PIGU USP19 AP2A2 NRBP1 PRTFDC1 NACA SWI5 COP1 DUSP11 DET1 ZNF487 STAG1 TRPV1 POLR3GL SAXO6 FEZ2 RELA PNPLA4 EIF3K SUN2 STYXL1 ABHD16A DNAJC17 COG7 DCTN6 ZNF764 MED6 NMNAT1 IRAK4 CHD2 PEX11B ARMC2 GLMN GLOD4 TCTN1 ANKMY1 USP21 FARS2 C5orf63 CARD8 TBL3 PRPSAP2 SMARCB1 FBXO4 KARS1 COPS5 MOB2 ZNG1B EIF2B5 ACTR10 COMMD3-BMI1 HSF2 RRP9 STX4 RABGAP1 UBL5 CWC15 SEC31B SUPT3H HNRNPUL2 TAB1 PSMA1 STK38 UBE2Q1 SCMH1 PHF2 SOS2 SNX14 AIP PIBF1 MOCS2 COPE BTF3 RTCB NPR2 YJU2B NUCB2 TAF15 DNTTIP1 NGLY1 ISY1 TSHZ1 VPS16 RBM45 FBXO3 MAD1L1 MCRS1 BTN2A1 LIX1L AK9 TTLL11 CCDC191 ZNF277 TYK2 PIK3C3 HSD17B10 RNF103-CHMP3 ELP4 FERRY3 PEX11A RPS12 CCDC9 IFT122 MORC4 DYRK1B PFN4 GALK2 PSME2 ARPC4-TTLL3 LYG1 SIRT3 ZNF337 BABAM2 CWF19L1 GPATCH1 HGH1 EMC2 ZNF763 UBE2B TARS2 FLOT1 FBXL17 EIF2D NELFE RNF40 HDAC11 PDZD11 MCCC1 SPATA17 UFC1 UXT

Column: elife-15657-supp1.xlsx-1E-PC2_high
Genes (878): SYPL1 SLAMF8 IFI16 FCGR2A S100Z SFT2D1 C3AR1 CD244 FFAR2 NCSTN SIGLEC14 ICAM2 CLEC7A GATC MAGT1 DNM2 ETFBKMT PRKAA1 LIPA MRPS27 SERPINB1 FGFR4 IRAK4 COPB2 GIMAP8 CRYZ CPT2 STK17B CLPB CYP20A1 RBM43 DELE1 EARS2 PADI4 KCTD20 MPO OTUD7B TMED10 BLOC1S5 CLEC10A AIMP1 SPPL2A CLCC1 PTPRC EIF2S1 CD53 MYO1F TRAP1 TXNDC5 TMEM35B SLC7A7 TMEM230 ATF1 THNSL1 CARD10 TLR3 TRAM1 DAP PRCP GSTO1 ADIPOR2 CIDEB COMMD10 UNC13D ESYT2 PGM2 CEACAM1 MMS19 SLC40A1 MS4A7 RETN STOM ADIPOR1 PCTP AGMAT MRPS18B CASS4 GBP3 EAF2 SLC25A45 ACBD3 RAP1B CSF2RB LAMP2 ELAC2 ERGIC1 LAT2 CREG1 DERA MRPL16 EIF2AK1 CARD6 SRPRA ALG13 STEAP1 MAPK1 PRRC1 BET1L PYHIN1 FRRS1 GRSF1 MTIF2 ARL1 RFT1 VPS37C PIGK ETS1 GLO1 NAGA BEND2 MTHFS CAMP USP25 MS4A6A HEXB P2RX4 ECE1 PDCD10 PDIA6 GAPVD1 TMEM192 CCR5 FASTKD2 PRDX6 CD28 TM9SF4 SNX9 HIGD1A AIFM1 TMBIM4 PIGN COQ2 CD86 STK17A SLC30A5 SSC4D RB1 GALM MANSC1 PIGV HLCS SLF2 SND1 HCLS1 VPS54 DCAF12 RPL31 METTL1 HIF1AN MTRR LRRC32 NOC3L IGSF6 LILRA2 RNF121 TLR8 SRP54 TBC1D8B TRADD RIOX2 WASHC4 CCDC117 ITGB1 MYL12A GPR34 MRPS10 VAV1 PCP2 RREB1 PRMT3 TRMT2B CD300LB FGR MBNL1 PCSK6 HCCS CLINT1 HIBADH HIBCH SUZ12 TMED2 PIK3CG SERPINA3 IL13RA1 TOR1AIP1 TXNIP SNX20 INPP5B CLPX NIT2 UFL1 OMA1 UBXN4 SP110 ARHGAP25 SURF4 CLEC4C SFXN2 CYBB SASH3 CALCRL MYO1D MAPK14 CEACAM4 P4HB ABHD14B TMEM141 NHLRC4 PSKH1 POFUT1 FPR2 FGD2 LYZ RAP2C CD180 RPE DRAM1 ZNF385B HS2ST1 YIF1A CDC40 ST6GALNAC6 MIGA1 SERP1 UCHL5 RHBDD1 MGST2 GBP5 GOSR1 MPEG1 C1QC ARCN1 WWP1 NBN IFIT3 DAB2 SELENOP FCF1 VRK2 TMEM150B CASP8 ACTN4 CPPED1 ERMP1 PHB1 SLC23A3 HSD17B11 OSBP CCN4 IL6ST APOBEC3B ARHGAP30 IPO11 ATL2 RPS6KA1 CD1C CDC42BPG ATP8B4 EGFLAM STAB1 DOK2 SIL1 LAIR1 DOCK8 LSP1 MRPL39 EXOC3L2 TCIRG1 DARS2 LEPROT IL10RA NPR1 PLAAT4 ACADM FURIN HBS1L SLC35D1 SIGLEC15 CAPZA1 GPR65 ABHD15 GHITM MX1 MRPL49 DDX60L FGL2 PSMB8 CYREN AKAP10 SEC24D SHCBP1 NSUN4 HNMT VAMP3 RETSAT YME1L1 ARHGAP18 RHOG GSTA1 NKG7 ARAP1 STN1 MAT2B PRPF4 CD163 DCAF4 OXA1L IFNGR1 GFM2 MYCBP CD79B OSMR TM9SF2 GMNN SYAP1 CNIH1 EIF4H GSPT1 C9 TMED9 IL7R USO1 GNA15 EIF2D GALNT4 ITGB2 REXO2 KDELR2 DENND2D SLC24A1 GPC3 POLR2C SEC23IP RALBP1 SP100 CASP4 DLST HSDL2 ITGA1 HADHA SRP68 DAPP1 FXYD2 GLB1 SLA SPTY2D1 GIPC2 KLF3 CTSG MNDA ARF4 MBNL3 TLR1 LPAR5 MLXIP TCEA3 SLC50A1 PDHB TENT2 ORAI3 FCER1G CUL4A TBC1D23 ACKR5 HMGCL CTNND1 TMED5 ZNF563 RIN3 SEC23A PARP4 SEC16B CEPT1 EPSTI1 COPB1 BTD F2RL3 BLZF1 TRAF7 TRIM6-TRIM34 TEFM AP3B1 SDHC ELOVL1 TLR6 ITGA8 PON2 NFATC2 SFT2D2 SH3TC1 SEL1L GCNT3 CALCOCO2 WASF2 RUBCNL BKGD SUCLG2 PRDX4 TGFBR2 CERS2 RASGRP4 ITGAM ASF1B ERLIN1 AGA CEACAM8 FCGRT BCL3 CD52 H6PD PSMD5 SUMF2 NLRC5 NFE2L2 SGK3 CIAO2A LIMS3 SIGLEC7 UGDH TBK1 B2M PHF19 INTS14 RNASE6 PXMP4 WASL ERAP1 DPP9 CD58 SRGN WDFY4 SIRPB2 PSMA5 IPO4 DTX3L DEFA4 LILRA6 DBT C1QA MRPS35 CYB5A ZDHHC5 NEMP2 MLKL EPX CD164 TMEM109 TMEM214 NABP1 GART CD74 IGFBP3 LILRB1 SGMS1 PABIR2 OXSM OVOL2 ADH5 TTC27 SPTLC1 SLC22A10 MOB3C ILRUN TFB2M SIDT2 INPP5D ZMYM6 PTCD2 EVI5 MCEE IGF2 PDXDC1 ACO1 SAMHD1 EPHX1 GFRA3 SLC22A11 SH2D4A SNX5 PRORP DNAJC11 NDUFA9 GBA1 TMEM144 CSF1R DCTD SLC30A1 AHCY PLSCR1 LILRB3 IRF2 FUCA2 APOBEC3F TMEM106A HLA-DRA SDE2 S100A13 MAP3K11 GFM1 DOCK2 VCAM1 TLR4 METTL15 FBXL3 CD48 GLT8D1 S100A8 POC1B-GALNT4 MS4A4A BTN3A2 LRRC25 GJA9 LACTB SEC31A RIPK1 CD33 RIGI AOAH SNAP23 CASP10 CLEC5A PDIA5 ACSM3 RABL3 PARVG SPR MCCC1 GIMAP6 OAS1 HEBP1 HLA-DPA1 HCK KICS2 PDE8A SDAD1 TBCEL TIPE3 GIMAP2 RPN2 DENND2C SSR1 SLAMF7 GSR EFCAB14 SZRD1 DNAJA3 CTSS CCR1 GNG12 GOLGA5 CLN5 MIMS2 ANXA7 SEC22B SIRPB1 IFI35 NAPEPLD ARPC1B GALK2 SLC10A3 TLN1 CD300E DECR1 PGM1 LACTB2 TPRG1L DLC1 IFNAR1 IARS1 FCMR PNPO LILRA1 PUS10 HLA-E SDC4 VCP FCN1 RAD23B ABRAXAS2 SUCNR1 SLC11A1 BST2 SUSD1 ACAA2 SNX3 BTN3A3 EPAS1 GLMP POLG DPYD RNF6 CD300LF ZBTB7B SPI1 IRF5 MSR1 GORASP2 FCGR3B PCYT1A FAH POLR3E ELF1 ADI1 XCL1 MCTP2 SYNJ2 CHTF8 LARP4B GPR4 SLC9A9 UEVLD HSPA9 HEATR3 NDUFS1 RBP5 AK2 PARP12 BIRC2 C1QB NT5DC1 SGCE OAS2 PRELID2 DDX60 EFNA1 TNFRSF1A RINT1 APOOL MS4A3 RARS1 EDEM1 MS4A14 ZCCHC9 PI4K2B PACSIN2 ADAM9 NCF2 NPW ALDH9A1 HAVCR2 SAMD9L TTC38 DPH6 MKNK1 QNG1 PDK3 HADHB IFIH1 ATL3 GSTK1 RHOA CHURC1-FNTB UBE3C LDLRAP1 CAST TMEM87B FAM114A1 MCCC2 GSN PTPN6 CLC FPGT PRTN3 CENPN SHMT2 SDHD EVI2B ATF7IP2 NCOA4 RNASEL FXN MTO1 SLC51A SIGLEC9 S100A9 IL1R1 NMI GTF2H3 HAT1 LONP2 CLUH DDOST TRIP12 PSMA2 LILRA5 PCCB QPRT APOBEC3C ALG8 MBD2 HDLBP HUS1 TTC31 FOLR2 SLC2A14 S100A16 PRDX3 SDR42E1 GUCD1 SEMA4G ANAPC16 ELF4 SLC25A15 STAT6 NUMB MS4A1 SNX2 PVR KIF13B ETFA YIPF5 MIA2 SEC61A1 FBXL4 SLC37A2 UBE2Z ITGAX WDR1 KHNYN NAT1 PABPC4 PPA2 TMEM14C FNDC3B SLC2A10 CTAGE1 RAB43 TCF19 CTSO LIMS1 SCO1 VPS4B RAC2 TNFRSF1B IFIT2 HCST PSD4 PPT2 RNF149 PLIN2 GPR141 ADSL LRRC41 ABCC3 HPS5 BPHL OGFOD1 RIPK3 BST1 LY96 ANXA4 EIF4G1 SNX1 AQP3 SLC35A2 STT3A THAP6 IL18RAP MRRF VNN1 CDC23 CHMP4C ITCH GPR101 DIS3L CLEC12A ITGB3 SERPING1 ATF6 FMO4 VSIG4 TRMT1L PARP9 GPN3 IL10RB AMPD3 FAM120A LILRB2 PDSS2 DPP8 APEX2 TMLHE NUDT7 TAPBPL ECI2 PTAFR GPHA2 S100A12 CREB3L2 TM9SF3 HLA-DQA1 ADD3 GMPPA SCAMP2 TRIM34 ARHGDIB TRIM21 MGAT2 POLD4 CPA3 ERBB3 F13A1 NDFIP2 WDR12 CSF1 TGOLN2 CMBL LAPTM5 RAB37 CYTH4 LCP1 ATP11B HEATR5A LILRB5 NEDD4 IARS2 CCDC8 TPCN1 CHP1 OAS3 ITGA9 LAP3 SAR1A PAFAH2 SYTL4 NMT1 SMARCA1 SLC35F5 OSTC COBLL1 CSTA KCNE3 TFG HFE TEK PGM3 LRP10 GPR82 SIGLEC5 PLCG2 STARD8 COQ5 ST6GALNAC4 NCKAP1L NID1 RECQL UBXN8 SHE SCIMP RAG1 ZMYND12 TMBIM1 DOCK5 TBXAS1 STX17 SMARCD2 TMEM181 ENTPD5 CCR2 FRK PCID2 MR1 STAT1 GCAT IRF1 CYSLTR1 RELB LST1 NLRC4 PTGS1 MRPL19 MORC1 STOML2 ADAP2 DCAF10 NUP37 FGGY TCTN3

Column: elife-15657-supp1.xlsx-1E-PC2_low
Genes (705): PELI3 CCSAP VSTM5 SCG3 ANKRD53 ACTL6B CAMSAP1 AMPH LYPD5 BCAN ZSCAN16 EVL ROBO3 PIANP MAP7D1 KCNC2 PCDHGA7 TMEM240 PCDHGB1 TKTL1 PCDHB10 PCDHGA4 PCDH19 BHLHE22 SEPTIN5 ZNF497 SLC45A1 RALYL PRMT8 RNF152 LPAR2 CLSTN2 ANKRD13B ARSF MTCL3 CADM2 FBLL1 SYT17 AIM2 SYNDIG1L GRM1 ZNF793 CCDC40 SOX12 NAPB CFAP65 RTN2 ZDHHC11B GDI1 NOVA1 ASIC1 EVX1 SCD5 PRDM13 CTNND2 SPTBN4 LHX5 PSD2 KIF21B KHDRBS2 PPP2R2B PARD6A MARCHF9 CCDC112 PPP1R3F TMEFF1 MVB12B MARCKS CACNG3 FSD1 HECW1 CERS1 ZFP28 HPCA HS3ST4 CXXC4 VANGL2 NXPH4 AKAP14 ZCCHC12 BSN SV2A LRFN2 CFAP144 SLC6A1 PCDHGC4 NEFL IGLON5 NGRN ELAVL3 LIPJ REM2 TTBK1 KCTD17 AGAP3 FMN2 RGR HDGFL3 HSD11B1L ATP6V0E2 FAM241B CCDC184 SYT4 RGS20 BTBD17 WSCD1 ASNS HMGCLL1 DIRAS2 SH3GL3 KCNAB2 MYT1 GABRA3 RNF112 DUSP8 DENND6B ZNF821 CLIP2 NPM2 SEZ6L CRMP1 POU2F2 LRFN4 C6orf118 MCF2L ADGRV1 PRKAR1B PEX5L TRIM9 CHRNA4 GAREM2 TPH2 DLG2 RUSC1 CACNA1B C17orf100 SRCIN1 TMEM130 IFRD1 VWC2L PCSK2 ZCCHC18 CLIP3 TMEM59L PCBP4 ZDHHC11 HS3ST2 CNIH2 EIF4E3 RUNDC3B NLGN3 DCLK2 SPTBN2 INSYN1 DBN1 TAC1 GNAZ CTNNA2 DPYSL3 STK32C EID2B SCG5 C22orf42 DISP2 PALM BRSK1 RAB11FIP4 VOPP1 NAP1L3 KCNMB4 CFAP90 VPS37D PCDHGA9 TBC1D30 ERC2 SMIM18 RGMA FRS3 MINAR1 KCNA3 C1orf216 GPR27 AGPAT4 STMN4 OLFM2 NALF1 HES6 GPRIN1 MYO5A SLIT1 WNT5B TMIE SULT4A1 TMEM179 PHYHIPL GP1BB RAB33A NOVA2 PCDHGA8 GPM6A CACNB1 CCDC136 TFAP2E ADAP1 C20orf204 GPR68 MTMR7 FABP7 NEGR1 PORCN DLGAP2 ZNRF4 NIM1K CABP1 NBEA HAP1 ST8SIA2 NYAP2 PURG MARK1 KRTAP5-7 KCTD13 METRN NLRP1 SCRT1 RBFOX3 ELAVL4 POU6F1 SKOR1 UBE2QL1 MAST1 TAGLN3 ATP6V1G2 FGF13 BAIAP3 MAP1B CFAP100 CMIP LINGO3 ABR NFASC DOCK3 SHF DPYSL2 GNG3 TOX2 CEP15 PDZD4 ANO8 TRARG1 SMIM45 CEND1 RBM4B REEP2 KLC2 RAC3 B3GAT1 DNAI1 DUSP26 NCS1 SCN3A GPR26 ATAT1 DYNLL2 EFNB3 CBFA2T3 FBXL16 TMEM151B CELF6 NNAT NPTXR MAP2 PCDHGA5 DRP2 GFOD2 C14orf132 CFAP61 APC2 GPC2 VWA3A DUSP4 DTD1 MAGEF1 DISP3 RUSC2 AMER3 NEUROD6 LMO3 HAPLN2 PIP5K1C AGBL4 NANOS2 TMEM145 DLK2 PCDHGA1 NEXMIF EBF3 TMEM132E EPHA8 NYAP1 LRRC10B NSG2 SLC6A17 JAKMIP3 IRGQ MAGEE2 LMTK3 FAM43B ZNF540 NSG1 KCNA6 FEZ1 ATL1 TCHH ARHGAP44 GSX2 GPR25 PRRT2 HS3ST5 SAMD14 NHLH2 ONECUT3 SLC39A6 ADGRA1 OPRK1 CADM4 KLHDC9 GPR12 TRIM36 KHDC1 CIBAR2 FAXC NECAB2 SLC17A6 MPP3 GRM3 C20orf203 PCDHGA10 CACNG4 TMEFF2 KCNJ3 GRIK5 GDPD2 LRRC3 CHST10 MAPK8IP1 SLC7A10 HRAS CACNA1A ZIC4 ZIC1 KLHL7 MSANTD3-TMEFF1 STMN2 SLITRK2 EFCAB5 PDE1B NME9 PABPC1L2A ARK2C MDGA1 ZFR2 CPLX2 GOLGA7B KIAA0408 DRD2 ZMYND10 PNMA1 PCDHGB7 CCDC157 CELF3 ETV3L PCDHGA2 PCDHGA11 PANX2 PODXL2 NCAN LMTK1 TMEM121B MAP6 PTPN5 ASIC2 MICAL1 PPEF1 GMIP MMP24 USP42 SYT3 ZMYND19 LNP1 AMER2 DTX3 ZNF706 ADGRG1 APBA2 RAB6B RIMS3 APBB1 FAM184A NMNAT2 TRIM46 CCDC181 PCDHB3 ADGRB3 DRGX SAMD10 DOK5 INA TMEM35A C2orf80 RTN1 DMBX1 CPNE6 NUDT3 KCNJ9 FAIM2 ATP1A3 FBXO44 HCN3 C2CD4C ADCYAP1 OLIG2 DPYSL5 RGS11 MATCAP1 DTNB C16orf82 CCDC177 CTXN2 RASA4 TAFA5 OLFM1 NPAS3 MORN3 LRP3 ZC4H2 GLRA2 KNCN STX1A BRSK2 ATP13A2 NKAIN1 MGAT5B LMO1 MAGEE1 SNAP91 DLL3 ACKR1 KCNJ10 NPIPB6 PRR7 LRFN5 SYT11 PTPRT ELAVL2 SLITRK1 GAP43 ATG9B SERTM1 GLRA1 MARCHF4 SH3GL2 CHRM5 ACD STX1B SCN3B CHST5 GNAL TCEAL6 KLHL1 PTPRS DRC2 GRIN1 BCR KLC1 ARHGEF4 C1orf52 GPR173 NOL4 PCDHGC3 TUBB2A PPFIA2 SARM1 AP3B2 GRM2 MINAR2 SDC3 MAPK11 ENKUR SLC22A17 PTMS PRRT4 FNDC11 SRGAP3 MKRN3 KCNQ2 DPYSL4 GABRG2 PCP4 NACAD SPRN GRIA1 TUBA1A SPATA33 MAP3K10 PHF21B TMEM196 FAM78B LRRC7 KCND2 NRXN3 ABCA3 ZNF365 LRRTM2 STMN1 DLG4 HRH3 SRRM4 PCDHGB3 CPNE4 CHRNB2 CALHM4 KIF5A WIZ KIF5C PNMA2 CADM3 YPEL1 MYO16 LRRC27 GPR162 KCNF1 RGPD4 SYN1 SLC35F4 CBARP FNDC9 LRRC37B SHISAL1 NUMBL DIPK1C GSG1L SVOP CDK5R2 ADCY1 VSTM2B NTM ANKS1B NLGN2 SOX4 PCDHGA12 SH2B2 MSI1 KLHL35 DTX1 MLLT11 ZNF300 TSNAXIP1 PCDHGA3 NRN1 TCERG1L NRSN1 MEGF11 SLC1A6 PLCH2 TUBB3 PRKACB ACRV1 NTNG1 APLP1 EFNA2 STOX2 PCDHB9 GALNT8 LRRC3B MAGED4 VN1R2 CHD5 SHISA6 ELMOD1 TUBB2B PCDHGA6 FOXD4 KSR2 MAPK8IP2 CDK5R1 MARCKSL1 RIC3 PPFIA3 LHFPL3 NHLH1 PARP6 PAFAH1B3 RGMB ACOT7 GPR85 PCDHGB2 SPOCK1 LRFN1 RHBDL3 PGBD1 DPF1 TRIM67 CELF4 PPP1R18 TSPYL4 KCNS2 SRD5A1 ABCG4 NAT16 FAM131B LRRC4B ARVCF PCDHGB6 GDAP1 SEPTIN3 ARL8A GAS2L2 CABP7 GDF1 RIMBP3B ENO2 FSD1L SOX11 DIRAS1 CELF5 KCNB2 ZSCAN9 MORN4 SBK1 PDIA2 GPRASP3 PLPPR3 PCBP3 EFNA3 BASP1 C7orf33 NWD1 CLVS1 OPCML KIF1A ASIC4 GRINA CADPS CSPG5 JPT1 PRSS27 SCRT2 FAM171A2 FAM131A RAB3A CYP46A1 TTLL9 PAK5 GBX1 TLCD3B DSCAM NTSR2 MANEAL WDR49 GALP RNF157 GRIA4 VSTM2L SLC6A15 RUFY3 TBC1D24 AJAP1 CARMIL3 ARHGAP33 HES4 SLC16A14 SYT5 KLHL25 NMS ARL4C POU4F1 GABBR1 DCLK1 ZNF536 PCDHGB4 C1QL2 CPT1C VAMP1 CSNK1E SYBU BMERB1 RIT2 PDE4A SUGP2 VAMP2 PCSK1 UCHL1 BCLAF3 MPP2 SYT13 STMN3 CTXN1 NPS RNF182 ATCAY NSMF PCDHGC5 CNR1 SEPTIN12

Column: elife-15657-supp1.xlsx-1E-PC3_high
Genes (719): TBX18 GDF5 FSBP C2CD3 HNRNPM KPNA2 LOXL2 RNF2 GLIS1 FRZB CDKAL1 PRIM2 RARG SOST KIF4A CD5 TNFRSF13C TTLL5 NUDCD1 SKP2 CNN2 CDC25C TBC1D31 YEATS2 CENPVL3 CSE1L ARSJ CTPS1 SYNCRIP DACT1 FANCE CYP24A1 DUS4L PCDH18 ANP32E DZIP1 NCBP1 HHIPL2 MCM7 ZNF695 GRAMD1C HNRNPA3 SMC6 AMOT MTREX G2E3 TAF8 RBBP4 FGF4 TUBA1B CTDSPL2 EDRF1 CST11 RPAP3 IL38 EML4 ZNF543 NUCLEOLIN CCNB2 FIRRM ZNF345 R3HCC1L KAT6B PDE10A CENPK ZDHHC13 KRT5 SPAG5 IL36RN OR4D6 MIPOL1 ECD SOX5 KIF18A CKAP2L DUSP7 HPSE2 CDC5L C5orf34 CENPE MAML2 TCF3 COL17A1 NUF2 ODAD2 PAX1 HUNK DNMT3A NCBP3 SAXO1 TRPS1 XKR5 DHX36 INCENP SFPQ ANP32A SMARCAD1 MTMR8 CDCA7 KHDRBS1 LMNB1 SOS1 HOXD13 DCAF1 UBP1 POLA2 LRIG3 CNOT2 CCDC77 TCEANC2 ZNF782 MIOS SS18 TEX10 GTSE1 ZNF184 SIX1 MCM2 IGF2BP2 TGM6 MCPH1 OR8S1 ERG IQGAP3 MYOZ3 SRSF3 DHX35 MSX2 CEP78 RNGTT LRRCC1 UHRF1 BUB1B PRP4K ZNF570 TIAM2 DDX46 SERTAD4 LMX1B KIF20A ST6GALNAC3 RAD54B FAP TFAP4 SEPTIN10 LDHB METTL16 TAF7L TCF12 SHOX2 CYYR1 ADGRA3 FIP1L1 ZSCAN12 SP3 CENPL WDHD1 SAE1 KANSL1 ANO2 NCAPH HOXB13 OTOA RNF175 BUB3 MCMBP ALX3 LPAR1 FAM53A INAVA DEK DIAPH3 PRSS33 NUP205 PDCL PDGFRA DLX3 MCM8 POU1F1 LRRC40 TEAD2 TOPBP1 HACE1 INTS8 FANCM UCN3 ZNF143 GMPS PPP6R3 ZFHX3 DIS3 AFG2A TIAM1 LOC102724197 CXCL14 HES2 TGFBI GTF2A1L POLA1 RGPD3 LIN52 CTSK TUBD1 HOXC13 CD101 ADAMTS19 PRAC2 CCDC66 SCUBE1 NCAPG CEP83 PRAC1 GDF11 HNRNPR SWT1 PRIMPOL ZP4 MATR3 MCM6 UBE2E1 AQR HNRNPH3 BCL9 FANCF TGIF2 GPATCH2 ARHGAP11A GPR87 DNAJC5B DLG1 CTCF HOXA10 LLGL1 PIMREG RAVER2 MTA2 FUBP1 ZFHX4 KCTD1 NT5DC2 NBPF3 SPC25 FOXO3B NFATC3 KIFC1 RPAP2 PTPN9 KNSTRN XRCC5 NOL11 MIS18BP1 MAP4K4 MAP2K6 TP63 STK26 HMCN1 NKD1 BBS10 HNRNPA0 GREM1 CDK2AP1 TMEM119 TNFAIP6 CXCL11 SPICE1 FLI1 AXIN2 C4orf46 GAPDH KNTC1 SEPTIN9 SLFN5 LDB2 TP53BP2 OR7D2 CEP128 RNF169 ZFP64 CPA6 TPP2 DDX52 NCAPD2 MECOM DHX57 ROR2 EPHB3 CENPH CBX1 SMNDC1 C17orf75 DSG4 ICE2 TCF7L2 HNRNPA2B1 CGGBP1 TPX2 ALKBH8 EED IRGM PDE7A DDX50 CENPU XPO1 CBX3 EPC2 PPM1D SPDL1 ARIH1 NOX4 KIF15 CHD4 ZNF521 TSLIG3B NEDD1 CSDE1 VEGFD EFS ZBTB26 BMP4 LY6G6D XRN2 USP49 SLC6A16 OR4D10 FANCI TMEM237 CBX2 ENDOU ZNF354B GABPB1 USP1 BAZ1A ZNF572 RBBP8 TANC1 WNT3 KIF23 CRABP2 NKD2 MAPK7 FANCA XKRX NUP160 HMGB2 NEK2 TFDP2 EPHA4 CLEC1A IPO9 TWIST1 ELAVL1 FBXO43 BLM LIG3 FARP1 PRRX2 CPED1 HNRNPU GPR142 FAM110D TRA2B TFCP2 ZBTB34 CBFB PTHLH HNRNPK RBMXL1 CARM1 CACNA1G SMC3 HNRNPC SIN3A RTTN MAML1 PPFIBP2 SCUBE3 PDGFC NAA16 ZMYM4 SF3A1 CKAP5 UBR7 SCAF8 CHTOP MEX3B FMNL3 ZNF154 TAF2 HOXA9 TIFA SIX4 AMOTL1 TNS4 RBMX BRIP1 PRKDC WDR35 COL25A1 HELB ZNF750 WIF1 BUB1 MTBP ASCL4 LAMB4 PRDM5 TFAP2C KCNQ5 DBF4B ZC3H18 FNBP4 ARHGAP28 SERPINB13 CHEK1 MELK PARD3 TNFAIP8 PRKD3 SRBD1 SNRNP48 CNOT6 ORC3 ZWILCH CA3 ESPL1 SENP1 SLC25A24 FMR1 RASA1 B3GNT5 POLD3 LHFPL1 EIF4B VIT ECT2 S100PBP CDK2 ZNF22 HOXD11 HOXD10 DHX8 GSC PLK4 SPATS2 TAF1A CLSPN ZBTB35 WWP2 CYP26B1 HMGA2 CDC7 SPIN1 PMS1 EYA4 NFATC1 PARPBP SYNPO PREP ILF2 VWA2 SLC52A1 CCDC169-SOHLH2 SNAI1 GORAB PTPDC1 DLX5 GTF3C3 DDR2 ZSCAN23 GRHL3 RASSF8 CIT HOXC12 FANCG GPR161 LEF1 HROB NCAPG2 RYBP PIBF1 LIX1 FZD2 MTMR2 HDC KIF24 TIMELESS WNT5A SLC25A53 MDC1 RAD18 LYPD6 FGF10 CDCA8 DLG5 TBX15 MRE11 HMGB1 ZNF225 RBFOX2 ARHGAP11B USP39 KIF11 PRR16 PELI2 ARID2 HOXA13 CUL5 SMC4 RAD51AP1 CUL3 SCX TTK CHD1 NONO SRSF7 TUBB HILPDA DOCK7 CAPRIN1 CFAP57 ILF3 HOXA11 PADI3 HNRNPA1 ZNF567 ZW10 CENPC ATAD2B LHX9 SPRED2 CCDC171 SMAD5 KIF18B CRISPLD1 GLI3 ADAMTS20 LMNB2 BOLL PARG GABRA4 NEIL3 DDX11 IGSF3 PLEKHA8 FANCD2 DR1 SUPT20H HAUS1 CRY1 KAZALD1 PTCHD4 BAZ1B PRRX1 SMC2 MUC2 EPHA7 HS3ST3A1 NUP107 NTF3 NDC80 ANKRD18B WIPF1 ITPRIPL1 PPP2R5D MC4R ZNF569 MGME1 EPB41L3 CEP72 GPSM2 NFYA LSM14A DMC1 TRIL HNRNPUL1 DMRT2 MEOX2 ALDH7A1 CCDC178 E2F7 APLF COIL SOHLH2 ANKRD31 FRMD6 RRM1 SART3 AURKB CCDC138 IQCB1 KREMEN2 DLGAP5 BARD1 DOCK1 PABPC4L TCF4 SLFN12 SF3A3 UBTD2 UBE2R2 NAP1L1 KNL1 CKAP2 PPP4R1 IFI44L SYCE2 DNMT1 RRM2 DHX15 PHF6 PIP5K1A CLMP AFF3 CEP55 TARDBP KLHL8 CSNK1G3 FBXL13 KERA LEMD3 TOP2B OPN5 ABCF1 PRPF40A MPP4 BRPF1 RFX2 LIPM EDN3 DHX9 MCM3 SHROOM3 YAP1 FAM107B CEP162 SEMA5A DCAF13 GLI2 HNRNPD CWC22 EXO1 H2AZ2 IPO5 CENPF SASS6 NGF NTAQ1 MCM10 ZEB1 PCOLCE WBP11 ZC3H13 SUPT16H TICRR UBL4B MBTD1 NUSAP1 SPINDOC GABRP ZNF280C CAPN6 KRT39 PELI1 CNTRL GALNT5 CNTLN ZSCAN20 HEATR6 ERCC8 MAP3K7 NFXL1 HOXD12 PRDM15 SAP130 RFTN2 DTL NXPH3 BHLHA9 EMSY TOP2A ZNF239 DYRK1A GLCCI1 EPB41L2 NRTN TMOD3 EDAR FGF8 GAS2 NASP FANCB EZH2 CTNNBIP1 MCHR2 TUT4 GJB5 MACROH2A1 INTS2 GLT8D2 TRAIP SAXO3 ARHGAP19 CYP27C1 SMARCC1 KIF2C TMPO ZZZ3 RSPO4 ZFP69B AMBN TRIP13 SRSF1 RPGRIP1L COL2A1 CIP2A ELK3 HHAT DNA2 NDE1
